Source: Rummagene, which extracts columns of genes from supplementary tables. Genes are given as human symbols even where the study used another organism, and not in the table's order.

Genes (5): CSF1 MMP3 GDF15 AXL CCL27
Column: KBIE_12_1987089.nxml--Unnamed_0; KBIE_12_1987089.nxml--Group
Caption: 0.4190 ± 0.0669, 0.6044 ± 0.0526, 0.4656 ± 0.0634, and 0.3641 ± 0.0225, respectively (**Table 7**)  The mean optical density of the immunohistochemical staining of tissuesGroupGDF15MMP3AXLMCSFI309CTACK

Paper: PMC8806987
